Paper: PMC7892850
Source: Rummagene, which extracts columns of genes from supplementary tables. Genes are given as human symbols even where the study used another organism, and not in the table's order.

Column: 41598_2021_82388_MOESM18_ESM.xlsx-Table_S2_Cohort_1_779-Unnamed_1
Caption: 1b, which revealed differential expression of 259 of the 779 proteins quantified (Supplementary Table **S2**)  Table S2
Genes (703): A1BG, A2M, ABHD12B, ABHD14A, ACTB, ACTC1, ACTRT1, ADA, ADAM10, ADAM22, ADAMTS1, ADAMTS4, ADGRB2, ADGRL1, ADGRL3, AEBP1, AFM, AGRN, AGT, AHDC1, AHNAK2, AHSG, ALB, ALCAM, ALDOA, ALDOC, AMBP, AMOTL2, AMY1A, ANG, ANK2, ANXA1, ANXA6, APLP1, APLP2, APOA1, APOA2, APOA4, APOB, APOC1, APOC3, APOD, APOE, APOH, APOL1, APOM, APP, ARHGAP15, ARRDC1, ART3, ASAP1, ASXL2, ATP1A2, ATP6AP1, ATP6AP2, ATRN, AXL, AZGP1, B2M, B3GNT2, B4GALT1, B4GAT1, BAIAP2L2, BAMBI, BASP1, BCAN, BPNT2, BSG, BTD, C16orf89, C1QA, C1QB, C1QC, C1R, C1RL, C1S, C2, C3, C4A, C4B, C4BPA, C5, C6, C7, C8A, C8B, C8G, C9, CA1, CA11, CACNA2D1, CADM1, CADM2, CADM3, CADM4, CALB1, CALR, CALY, CAMK2A, CAMK2B, CANT1, CAPRIN1, CARTPT, CBLN3, CBLN4, CCDC146, CCDC40, CCK, CCL14, CCN3, CD14, CD163, CD22, CD248, CD44, CD55, CD59, CD5L, CD74, CD9, CD99L2, CDC5L, CDH10, CDH13, CDH15, CDH2, CDH4, CDH5, CDH6, CDK5RAP1, CELSR2, CEP290, CFB, CFD, CFH, CFHR1, CFHR2, CFI, CGREF1, CHGA, CHGB, CHI3L1, CHI3L2, CHL1, CHRD, CHRDL1, CHST10, CLASP2, CLCN5, CLEC11A, CLEC3B, CLIP1, CLN5, CLSTN1, CLSTN3, CLU, CNDP1, CNGB1, CNTFR, CNTN1, CNTN2, CNTN4, CNTNAP2, CNTNAP4, COCH, COL18A1, COL1A1, COL1A2, COL26A1, COL3A1, COL6A1, COL6A3, COLEC12, CP, CPB2, CPE, CPN2, CPQ, CPVL, CRELD1, CRNN, CRP, CRTAC1, CSE1L, CSF1, CSF1R, CSPG5, CST1, CST3, CST6, CTBS, CTSB, CTSC, CTSD, CTSF, CTSH, CTSL, CTSZ, CUL1, CUTA, CXCL16, CYCS, CYP11B2, DAG1, DBI, DCC, DCD, DCN, DDX55, DKK3, DNAH5, DNER, DPP7, DPT, DSC2, DSG1, E2F8, ECM1, ECM2, ECPAS, ECRG4, EFEMP1, EFEMP2, EFNB2, ENDOD1, ENO1, ENO2, ENPP2, EPB41, EPHA4, EPHA5, EPHA7, ERBIN, EXTL2, F10, F12, F13B, F2, F5, F9, FAM20A, FAM3C, FAT2, FBLN1, FBLN2, FBLN5, FBLN7, FBN1, FCGR3A, FETUB, FGA, FGB, FGFR1, FGFR2, FGFR3, FGG, FGL2, FKBP1A, FMOD, FN1, FRMPD1, FRMPD3, FRRS1L, FRZB, FSTL1, FSTL4, FSTL5, FUCA1, FUCA2, GALE, GALNT10, GALNT7, GANAB, GAP43, GAPDH, GAS6, GC, GDA, GFRA2, GGH, GJA3, GM2A, GNPTG, GOLIM4, GOLM1, GOT1, GPC1, GPLD1, GPR158, GPR37, GPR37L1, GPX3, GRIA4, GSN, GSTP1, H2AC12, H2BC12, H4C1, HABP2, HBA1, HBB, HBD, HDAC11, HEXA, HEXB, HNRNPA2B1, HP, HPR, HPX, HRG, HS6ST3, HSD17B10, HSPA5, HSPG2, HTRA1, HYOU1, ICOSLG, IDS, IFTAP, IGF2, IGFALS, IGFBP2, IGFBP4, IGFBP5, IGFBP6, IGFBP7, IGLL1, IGLL5, IGLON5, IGSF10, IGSF21, IGSF8, IL36R, IL6ST, IPO7, ISLR, ITGA1, ITGA3, ITIH1, ITIH2, ITIH4, ITM2B, JAK1, JAM2, JCHAIN, KARS1, KCTD4, KIT, KLHL2, KLK11, KLK6, KLKB1, KNG1, KPRP, KRT1, KRT10, KRT13, KRT14, KRT16, KRT17, KRT2, KRT31, KRT4, KRT5, KRT6A, KRT75, KRT78, KRT82, KRT9, L1CAM, LAMA2, LAMB1, LAMB3, LAMC1, LAMP1, LAMP2, LARP7, LBP, LCAT, LDHA, LDHB, LDLRAD3, LFNG, LGALS1, LGALS3BP, LINGO1, LMAN1, LMAN2, LPA, LRG1, LRP1, LRRC15, LRRC4B, LSAMP, LTBP1, LTBP2, LTBP4, LUM, LY6H, LY86, LYNX1, LYVE1, LYZ, MAG, MAN1A1, MAN1C1, MAN2A2, MANSC1, MASP1, MASP2, MB, MCAM, MCFD2, MDH1, MEGF10, MEGF8, MEGF9, METRNL, MFAP2, MFAP4, MFGE8, MGP, MIF, MINPP1, MMP14, MMP16, MMP2, MMRN2, MOG, MRC1, MRC2, MSN, MSRB2, MUC5B, MXRA7, NALCN, NBAS, NCAM1, NCAM2, NCAN, NDRG2, NECTIN1, NEGR1, NELL2, NENF, NEO1, NFASC, NFU1, NICOL1, NID1, NID2, NIPBL, NPC2, NPDC1, NPPC, NPTN, NPTX1, NPTX2, NPTXR, NPY, NRCAM, NRG3, NRN1, NRXN1, NRXN2, NRXN3, NSD1, NTM, NTNG1, NTRK2, NTRK3, NUCB1, NUDT2, NUTF2, OAF, OBSCN, OGN, OLFM1, OLFML3, OMD, OMG, OPCML, ORM1, ORM2, OSCAR, PAK4, PAM, PAPLN, PARK7, PATJ, PCDH1, PCDH7, PCDH9, PCDHAC2, PCDHGC5, PCMT1, PCOLCE, PCSK1, PCSK1N, PDGFA, PDGFRB, PDIA3, PEBP1, PEBP4, PENK, PFN1, PGAM2, PGK1, PGLYRP2, PI16, PIGR, PIK3IP1, PIP, PKD2L2, PKM, PLCL1, PLD3, PLEC, PLG, PLTP, PLXDC1, PLXDC2, PLXNB2, PODXL2, POMGNT1, PON1, PPIA, PPIB, PPP4R4, PRAM1, PRCP, PRDX1, PRDX2, PRELP, PRG4, PRKCSH, PRNP, PROC, PROCR, PROS1, PRPF6, PRRT2, PRRT3, PRTN3, PSAP, PTGDS, PTN, PTPN12, PTPRD, PTPRF, PTPRG, PTPRN, PTPRN2, PTPRS, PTPRZ1, PVR, QDPR, QPCT, QSOX1, RAB11FIP1, RARRES2, RBP3, RBP4, RELN, RELT, REV1, RFFL, RGMA, RGMB, RNASE1, RNASE4, RNASET2, RNF213, ROBO1, ROBO2, RPGRIP1, RTBDN, RTN4R, RTN4RL2, S100A9, SAA1, SAA4, SCG2, SCG3, SCG5, SCRG1, SCUBE2, SDF4, SEL1L2, SELENBP1, SELENOM, SELENOP, SELL, SEMA3D, SEMA3G, SEMA7A, SEPTIN11, SERPINA1, SERPINA3, SERPINA4, SERPINA5, SERPINA6, SERPINA7, SERPINC1, SERPIND1, SERPINF1, SERPINF2, SERPING1, SERPINI1, SEZ6, SEZ6L, SEZ6L2, SFRP4, SGCE, SH3BGRL3, SH3GL3, SHBG, SHC4, SHISA5, SHPK, SIRPA, SLC35D3, SLC39A10, SLC3A2, SLIT1, SLITRK1, SLITRK4, SLITRK5, SLPI, SMC4, SMOC1, SOD1, SOD3, SORCS3, SORL1, SPARC, SPARCL1, SPO11, SPOCK1, SPOCK2, SPOCK3, SPON1, SPP1, SPRING1, ST3GAL3, ST3GAL6, ST6GAL2, STX12, SULF2, SUSD5, TAFA1, TAFA2, TCN2, TF, TGFBI, TGFBR3, THBS1, THBS2, THBS4, THY1, TIMP1, TIMP2, TMED7, TMEM132A, TMEM132D, TMEM198, TMSB4X, TNFRSF21, TNR, TNXB, TOR3A, TPI1, TPP1, TREM2, TRIM71, TSC22D2, TSPAN14, TTR, TWSG1, TXN, UBC, ULBP3, ULK3, VASN, VCAN, VGF, VILL, VIM, VPS13D, VSIG4, VSTM2A, VTN, WFDC2, WFIKKN2, XYLT1, YWHAE, YWHAZ, ZBED2, ZDHHC5, ZG16B, ZGRF1, ZNF510, ZNF703

Column: 41598_2021_82388_MOESM18_ESM.xlsx-Table_S2_Cohort_1_779-Unnamed_2
Caption: 1b, which revealed differential expression of 259 of the 779 proteins quantified (Supplementary Table **S2**)  Table S2
Genes (707): A1BG, A2M, ABHD12B, ABHD14A, ACTB, ACTC1, ACTRT1, ADA, ADAM10, ADAM22, ADAMTS1, ADAMTS4, ADGRB2, ADGRL1, ADGRL3, AEBP1, AFM, AGRN, AGT, AHDC1, AHNAK2, AHSG, ALB, ALCAM, ALDOA, ALDOC, AMBP, AMOTL2, AMY1A, ANG, ANK2, ANXA1, ANXA6, APLP1, APLP2, APOA1, APOA2, APOA4, APOB, APOC1, APOC3, APOD, APOE, APOH, APOL1, APOM, APP, ARHGAP15, ARRDC1, ART3, ASAP1, ASXL2, ATP1A2, ATP6AP1, ATP6AP2, ATRN, AXL, AZGP1, B2M, B3GNT2, B4GALT1, B4GAT1, BAIAP2L2, BAMBI, BASP1, BCAN, BPNT2, BSG, BTD, C1QA, C1QB, C1QC, C1R, C1RL, C1S, C2, C3, C4A, C4B, C4BPA, C5, C6, C7, C8A, C8B, C8G, C9, CA1, CA11, CACHD1, CACNA2D1, CADM1, CADM2, CADM3, CADM4, CALB1, CALR, CALY, CAMK2A, CAMK2B, CANT1, CAPRIN1, CARTPT, CASP12, CBLN3, CBLN4, CCDC146, CCDC40, CCK, CCL14, CD14, CD163, CD22, CD248, CD44, CD55, CD59, CD5L, CD74, CD9, CD99L2, CDC5L, CDH10, CDH13, CDH15, CDH2, CDH4, CDH5, CDH6, CDK5RAP1, CELSR2, CEP290, CFB, CFD, CFH, CFHR1, CFHR2, CFI, CGREF1, CHGA, CHGB, CHI3L1, CHI3L2, CHL1, CHRD, CHRDL1, CHST10, CLASP2, CLCN5, CLEC11A, CLEC3B, CLIP1, CLN5, CLSTN1, CLSTN3, CLU, CNDP1, CNGB1, CNTFR, CNTN1, CNTN2, CNTN4, CNTNAP2, CNTNAP4, COCH, COL18A1, COL1A1, COL1A2, COL26A1, COL3A1, COL6A1, COL6A3, COLEC12, CP, CPB2, CPE, CPN2, CPQ, CPVL, CRELD1, CRNN, CRP, CRTAC1, CSE1L, CSF1, CSF1R, CSPG5, CST1, CST3, CST6, CTAGE4, CTBS, CTSB, CTSC, CTSD, CTSF, CTSH, CTSL, CTSZ, CUL1, CUTA, CXCL16, CYCS, CYP11B2, DAG1, DBI, DCC, DCD, DCN, DDX55, DKK3, DNAH5, DNER, DPP7, DPT, DSC2, DSG1, E2F8, ECM1, ECM2, ECPAS, EFEMP1, EFEMP2, EFNB2, ENDOD1, ENO1, ENO2, ENPP2, EPB41, EPHA4, EPHA5, EPHA7, ERBIN, EXTL2, F10, F12, F13B, F2, F5, F9, FAM20A, FAM3C, FAT2, FBLN1, FBLN2, FBLN5, FBLN7, FBN1, FCGBP, FCGR3A, FETUB, FGA, FGB, FGFR1, FGFR2, FGFR3, FGG, FGL2, FKBP1A, FMOD, FN1, FRMPD1, FRMPD3, FRRS1L, FRZB, FSTL1, FSTL4, FSTL5, FUCA1, FUCA2, GALE, GALNT10, GALNT7, GANAB, GAP43, GAPDH, GAS6, GC, GDA, GFRA2, GGH, GJA3, GM2A, GNPTG, GOLIM4, GOLM1, GOT1, GPC1, GPLD1, GPR158, GPR37, GPR37L1, GPX3, GRIA4, GSN, GSTP1, H2AC12, H2BC12, H4C1, HABP2, HBA1, HBB, HBD, HDAC11, HEXA, HEXB, HK1, HNRNPA2B1, HP, HPR, HPX, HRG, HS6ST3, HSD17B10, HSPA5, HSPG2, HTRA1, HYOU1, ICOSLG, IDS, IGF2, IGFALS, IGFBP2, IGFBP4, IGFBP5, IGFBP6, IGFBP7, IGLL1, IGLL5, IGLON5, IGSF10, IGSF21, IGSF8, IL36R, IL6ST, IPO7, ISLR, ITGA1, ITGA3, ITIH1, ITIH2, ITIH4, ITIH5, ITM2B, JAK1, JAM2, JCHAIN, KARS1, KCTD4, KIT, KLHL2, KLK11, KLK6, KLKB1, KNG1, KPRP, KRT1, KRT10, KRT13, KRT14, KRT16, KRT17, KRT2, KRT31, KRT4, KRT5, KRT6A, KRT75, KRT78, KRT82, KRT9, L1CAM, LAMA2, LAMB1, LAMB3, LAMC1, LAMP1, LAMP2, LARP7, LBP, LCAT, LDHA, LDHB, LDLRAD3, LFNG, LGALS1, LGALS3BP, LINGO1, LMAN1, LMAN2, LPA, LRG1, LRP1, LRRC15, LRRC4B, LSAMP, LTBP1, LTBP2, LTBP4, LUM, LY6H, LY86, LYNX1, LYVE1, LYZ, MAG, MAN1A1, MAN1C1, MAN2A2, MANSC1, MASP1, MASP2, MB, MCAM, MCFD2, MDH1, MEGF10, MEGF8, MEGF9, METRNL, MFAP2, MFAP4, MFGE8, MGP, MIF, MINPP1, MMP14, MMP16, MMP2, MMRN2, MOG, MRC1, MRC2, MSN, MSRB2, MST1, MUC19, MUC5B, MXRA7, NALCN, NBAS, NBL1, NCAM1, NCAM2, NCAN, NDRG2, NECTIN1, NEGR1, NELL2, NENF, NEO1, NFASC, NFU1, NID1, NID2, NIPBL, NPC2, NPDC1, NPPC, NPTN, NPTX1, NPTX2, NPTXR, NPY, NRCAM, NRG3, NRN1, NRXN1, NRXN2, NRXN3, NSD1, NTM, NTNG1, NTRK2, NTRK3, NUCB1, NUDT2, NUTF2, OAF, OBSCN, OGN, OLFM1, OLFML3, OMD, OMG, OPCML, ORM1, ORM2, OSCAR, PAK4, PAM, PAPLN, PARK7, PATJ, PCDH1, PCDH7, PCDH9, PCDHAC2, PCDHGC5, PCMT1, PCOLCE, PCSK1, PCSK1N, PDGFA, PDGFRB, PDIA3, PEBP1, PEBP4, PENK, PFN1, PGAM2, PGK1, PGLYRP2, PI16, PIGR, PIK3IP1, PIP, PKD2L2, PKM, PLCL1, PLD3, PLEC, PLG, PLTP, PLXDC1, PLXDC2, PLXNB2, PODXL2, POMGNT1, PON1, PPIA, PPIB, PPP4R4, PRAM1, PRCP, PRDX1, PRDX2, PRELP, PRG4, PRKCSH, PRNP, PROC, PROCR, PROS1, PRPF6, PRRT2, PRRT3, PRTN3, PSAP, PTGDS, PTN, PTPN12, PTPRD, PTPRF, PTPRG, PTPRN, PTPRN2, PTPRS, PTPRZ1, PVR, QDPR, QPCT, QSOX1, RAB11FIP1, RARRES2, RBP3, RBP4, RELN, RELT, REV1, RFFL, RGMA, RGMB, RNASE1, RNASE4, RNASET2, RNF213, ROBO1, ROBO2, RPGRIP1, RTBDN, RTN4R, RTN4RL2, S100A9, SAA1, SAA4, SCG2, SCG3, SCG5, SCRG1, SCUBE2, SDF4, SEL1L2, SELENBP1, SELENOM, SELENOP, SELL, SEMA3D, SEMA3G, SEMA4B, SEMA7A, SEPTIN11, SERPINA1, SERPINA3, SERPINA4, SERPINA5, SERPINA6, SERPINA7, SERPINC1, SERPIND1, SERPINF1, SERPINF2, SERPING1, SERPINI1, SEZ6, SEZ6L, SEZ6L2, SFRP4, SGCE, SH3BGRL3, SH3GL3, SHBG, SHC4, SHISA5, SHPK, SIRPA, SLC35D3, SLC39A10, SLC3A2, SLIT1, SLITRK1, SLITRK4, SLITRK5, SLPI, SMC4, SMOC1, SOD1, SOD3, SORCS3, SORL1, SPARC, SPARCL1, SPO11, SPOCK1, SPOCK2, SPOCK3, SPON1, SPP1, ST3GAL3, ST3GAL6, ST6GAL2, STX12, SULF2, SUSD5, TAFA1, TAFA2, TCN2, TF, TGFBI, TGFBR3, THBS1, THBS2, THBS4, THY1, TIMP1, TIMP2, TMED7, TMEM132A, TMEM132D, TMEM198, TMSB4X, TNFRSF21, TNR, TNXB, TOR3A, TPI1, TPP1, TREM2, TRIM71, TSC22D2, TSPAN14, TTR, TWSG1, TXN, UBC, ULBP3, ULK3, VASN, VCAN, VGF, VILL, VIM, VPS13D, VSIG4, VSTM2A, VTN, WFDC2, WFIKKN2, XYLT1, YWHAE, YWHAZ, ZBED2, ZDHHC5, ZG16B, ZGRF1, ZNF510, ZNF703

Column: 41598_2021_82388_MOESM20_ESM.xlsx-a-Unnamed_1; 41598_2021_82388_MOESM20_ESM.xlsx-b-Unnamed_2
Caption: without confounding impact of group affiliation. These ER values are provided in Supplementary Table **S4**  Table S4
Genes (316): A1BG, A2M, ACTB, ADAM22, ADGRL1, AEBP1, AFM, AGT, AHSG, ALB, ALCAM, ALDOA, AMBP, ANK2, ANXA1, APLP1, APLP2, APOA1, APOA2, APOA4, APOB, APOD, APOE, APOH, APOL1, APOM, APP, ATP6AP1, ATP6AP2, AXL, AZGP1, B2M, B4GAT1, BASP1, BCAN, BPNT2, BSG, BTD, C1QA, C1QB, C1QC, C1R, C1RL, C1S, C2, C3, C4B, C4BPA, C5, C6, C7, C8A, C8G, C9, CA1, CACNA2D1, CADM1, CADM2, CADM3, CADM4, CALR, CBLN3, CD14, CD163, CD44, CD59, CD5L, CD99L2, CDC5L, CDH13, CDH2, CDH4, CDH6, CFB, CFD, CFH, CFI, CGREF1, CHGA, CHGB, CHI3L1, CHL1, CLEC3B, CLSTN1, CLSTN3, CLU, CNDP1, CNTN1, CNTN2, CNTN4, COL18A1, COL1A1, COL1A2, COL6A1, COL6A3, CP, CPE, CPQ, CRNN, CRTAC1, CSF1, CST3, CTSB, CTSD, CTSH, CTSL, CTSZ, CYCS, DAG1, DBI, DCD, DKK3, DPP7, ECM1, ECM2, EFEMP1, ENDOD1, ENPP2, EPHA4, F12, F2, F5, FAM3C, FAT2, FBLN1, FBLN2, FBLN5, FCGBP, FETUB, FGA, FGB, FGFR1, FGG, FN1, FRMPD1, FSTL1, FSTL4, GAP43, GC, GM2A, GPR37, GRIA4, GSN, H2BC12, HABP2, HBA1, HBB, HBD, HP, HPX, HRG, HSPA5, HSPG2, IGF2, IGFBP2, IGFBP4, IGFBP5, IGFBP6, IGFBP7, IGLL5, IGSF8, IL6ST, ISLR, ITIH1, ITIH2, ITIH4, ITIH5, KLK6, KLKB1, KNG1, KPRP, KRT1, KRT10, KRT13, KRT14, KRT16, KRT2, KRT4, KRT5, KRT6A, KRT9, LCAT, LDHB, LGALS3BP, LINGO1, LMAN2, LRG1, LRP1, LSAMP, LUM, LY6H, LYNX1, LYZ, MAN2A2, MCAM, MDH1, MEGF8, MMP2, MOG, NBL1, NCAM1, NCAM2, NCAN, NEGR1, NELL2, NEO1, NFASC, NID1, NPC2, NPDC1, NPPC, NPTX1, NPTXR, NPY, NRCAM, NRXN1, NRXN2, NRXN3, NTM, NTRK2, NUCB1, OAF, OGN, OLFML3, OMG, OPCML, ORM1, ORM2, PAM, PCDHGC5, PCOLCE, PCSK1N, PDIA3, PEBP1, PEBP4, PENK, PGLYRP2, PI16, PIK3IP1, PKM, PLG, PLTP, PLXDC2, PON1, PPIA, PRDX2, PRG4, PRKCSH, PRNP, PROS1, PRRT3, PTGDS, PTN, PTPRD, PTPRG, PTPRN, PTPRN2, PTPRS, PTPRZ1, RARRES2, RBP4, RELN, RGMB, RNASE1, RNASE4, RTN4R, RTN4RL2, SAA4, SCG2, SCG3, SCG5, SDF4, SELENBP1, SEMA7A, SERPINA1, SERPINA3, SERPINA5, SERPINA6, SERPINA7, SERPINC1, SERPIND1, SERPINF1, SERPINF2, SERPING1, SERPINI1, SEZ6, SEZ6L, SEZ6L2, SHISA5, SIRPA, SOD1, SOD3, SORCS3, SPARCL1, SPOCK1, SPOCK2, SPP1, SULF2, SUSD5, TF, TGFBI, THY1, TIMP2, TMEM132A, TMSB4X, TNFRSF21, TNXB, TTR, VCAN, VGF, VIM, VSTM2A, VTN, WFIKKN2, XYLT1, YWHAZ

Column: 41598_2021_82388_MOESM20_ESM.xlsx-b-Unnamed_1
Caption: without confounding impact of group affiliation. These ER values are provided in Supplementary Table **S4**  Table S4
Genes (316): A1BG, A2M, ACTB, ADAM22, ADGRL1, AEBP1, AFM, AGT, AHSG, ALB, ALCAM, ALDOA, AMBP, ANK2, ANXA1, APLP1, APLP2, APOA1, APOA2, APOA4, APOB, APOD, APOE, APOH, APOL1, APOM, APP, ATP6AP1, ATP6AP2, AXL, AZGP1, B2M, B4GAT1, BASP1, BCAN, BPNT2, BSG, BTD, C1QA, C1QB, C1QC, C1R, C1RL, C1S, C2, C3, C4B, C4BPA, C5, C6, C7, C8A, C8G, C9, CA1, CACNA2D1, CADM1, CADM2, CADM3, CADM4, CALR, CBLN3, CCN3, CD14, CD163, CD44, CD59, CD5L, CD99L2, CDC5L, CDH13, CDH2, CDH4, CDH6, CFB, CFD, CFH, CFI, CGREF1, CHGA, CHGB, CHI3L1, CHL1, CLEC3B, CLSTN1, CLSTN3, CLU, CNDP1, CNTN1, CNTN2, CNTN4, COL18A1, COL1A1, COL1A2, COL6A1, COL6A3, CP, CPE, CPQ, CRNN, CRTAC1, CSF1, CST3, CTSB, CTSD, CTSH, CTSL, CTSZ, CYCS, DAG1, DBI, DCD, DKK3, DPP7, ECM1, ECM2, ECRG4, EFEMP1, ENDOD1, ENPP2, EPHA4, F12, F2, F5, FAM3C, FAT2, FBLN1, FBLN2, FBLN5, FETUB, FGA, FGB, FGFR1, FGG, FN1, FRMPD1, FSTL1, FSTL4, GAP43, GC, GM2A, GPR37, GRIA4, GSN, H2BC12, HABP2, HBA1, HBB, HBD, HP, HPX, HRG, HSPA5, HSPG2, IGF2, IGFBP2, IGFBP4, IGFBP5, IGFBP6, IGFBP7, IGLL5, IGSF8, IL6ST, ISLR, ITIH1, ITIH2, ITIH4, KLK6, KLKB1, KNG1, KPRP, KRT1, KRT10, KRT13, KRT14, KRT16, KRT2, KRT4, KRT5, KRT6A, KRT9, LCAT, LDHB, LGALS3BP, LINGO1, LMAN2, LRG1, LRP1, LSAMP, LUM, LY6H, LYNX1, LYZ, MAN2A2, MCAM, MDH1, MEGF8, MMP2, MOG, NCAM1, NCAM2, NCAN, NEGR1, NELL2, NEO1, NFASC, NICOL1, NID1, NPC2, NPDC1, NPPC, NPTX1, NPTXR, NPY, NRCAM, NRXN1, NRXN2, NRXN3, NTM, NTRK2, NUCB1, OAF, OGN, OLFML3, OMG, OPCML, ORM1, ORM2, PAM, PCDHGC5, PCOLCE, PCSK1N, PDIA3, PEBP1, PEBP4, PENK, PGLYRP2, PI16, PIK3IP1, PKM, PLG, PLTP, PLXDC2, PON1, PPIA, PRDX2, PRG4, PRKCSH, PRNP, PROS1, PRRT3, PTGDS, PTN, PTPRD, PTPRG, PTPRN, PTPRN2, PTPRS, PTPRZ1, RARRES2, RBP4, RELN, RGMB, RNASE1, RNASE4, RTN4R, RTN4RL2, SAA4, SCG2, SCG3, SCG5, SDF4, SELENBP1, SEMA7A, SERPINA1, SERPINA3, SERPINA5, SERPINA6, SERPINA7, SERPINC1, SERPIND1, SERPINF1, SERPINF2, SERPING1, SERPINI1, SEZ6, SEZ6L, SEZ6L2, SHISA5, SIRPA, SOD1, SOD3, SORCS3, SPARCL1, SPOCK1, SPOCK2, SPP1, SULF2, SUSD5, TF, TGFBI, THY1, TIMP2, TMEM132A, TMSB4X, TNFRSF21, TNXB, TTR, VCAN, VGF, VIM, VSTM2A, VTN, WFIKKN2, XYLT1, YWHAZ

Column: 41598_2021_Article_82388.nxml--Gene_names
Caption: the response. To guide the interpretation of this pattern, feature selection by Martens’ uncertainty test**2**  Proteins selected by Martens’ uncertainty test23 in the multivariate analysis PLS-DA for discrimination of MS/CIS versus controls with consistent negative regression coefficients in a model with 2 PLS factorsCohort 2A1BGADAM22APODAPOHBTDC1RLC2C3C7CFBCFHCFICOL1A1COL1A2ECM1FN1FSTL1IGFBP4IGHDISLRITIH2LGALS3BPMDH1NCAM1NCAM2PAMPEBP1PROS1PTGDSPTPRN2RBP4RELNRNASE1RTN4RRTN4RL2SAA4SEMA7ASOD3TFTGFBI
Genes (39): A1BG, ADAM22, APOD, APOH, BTD, C1RL, C2, C3, C7, CFB, CFH, CFI, COL1A1, COL1A2, ECM1, FN1, FSTL1, IGFBP4, ISLR, ITIH2, LGALS3BP, MDH1, NCAM1, NCAM2, PAM, PEBP1, PROS1, PTGDS, PTPRN2, RBP4, RELN, RNASE1, RTN4R, RTN4RL2, SAA4, SEMA7A, SOD3, TF, TGFBI
